Paper: PMC3529467
Gene lists read by software from the paper's tables and supplementary files (Rummagene). Names were converted to human gene symbols, whatever the organism studied; row order is not kept.

Column: v1.xml-Table_1-CandidateLocus
Genes (5): HLA-C IMMP2L FOXP1 CACNA1I PAK6

Column: v1.xml-Table_2-Locus_ofInterest
Genes (11): PGBD1 NKAPL NT5C2 TSPAN18 CSMD1 NRGN MMP16 HLA-C VRK2 ZNF804A TCF4
